Paper: PMC3673662
Source: Rummagene, which extracts columns of genes from supplementary tables. Genes are given as human symbols even where the study used another organism, and not in the table's order.

Column: chest_143_6_1656.nxml--Mediators
Caption: basal epithelial cells. Prednisolone had minimal effects upon the mediator release (e-Fig 4, Tables 4-**6**)  —Prednisolone and IKK2i Modulation of IL-1β and IFN-γ-Mediated Bronchial Epithelial Cell Mediator ReleaseIL-1β/IFN-γ (10 ng/mL)pg/mL/106 CellsIFN-βCCL5IL-1βCXCL8CCL2CCL13CCL4TNF-αCCL22CCL17CCL26CXCL10CCL11
Genes (10): CCL4 CCL11 CXCL10 CCL26 CCL13 CCL17 CXCL8 CCL22 CCL5 CCL2
